Paper: PMC7498853
Gene lists read by software from the paper's tables and supplementary files (Rummagene). Names were converted to human gene symbols, whatever the organism studied; row order is not kept.

Column: main.nxml--Specificity
Caption: (CD184), and -CCR9 (CDw199). For details of fluorescence conjugation, immunoglobulin subtype/isotype and vendors see **Table 1**  Antibodies used for flow cytometry analysis of homing receptors on human BM-MSC:CD29CD44CD49aCD49dCD49eCD62PCD105CD106CCR1CCR4CCR5CCR6CCR7CCR9CXCR4CXCR5CXCR6
Genes (15): CCR1, CCR4, CCR5, CCR6, CCR7, CCR9, CD44, CXCR4, CXCR5, CXCR6, ITGA1, ITGA5, ITGB1, SELP, VCAM1
